Gene lists read by software from the paper's tables and supplementary files (Rummagene). Names were converted to human gene symbols, whatever the organism studied; row order is not kept.

Genes (5): MTPAP, NRP1, PIGU, XRN2, ZNF438
Column: pone.0169215.s002.xlsx-IntervalBasedReport-Unnamed_4
Caption: five of the eight probands, ranging in size from 134 to 14,007 base pairs (**S2 Table**)  Copy number variants detected by aCGH in 8 probands with posterior polymorphous corneal dystrophy.(XLSX)  Click here for additional data file

Paper: PMC5207508
